Paper: PMC8646100
Gene lists read by software from the paper's tables and supplementary files (Rummagene). Names were converted to human gene symbols, whatever the organism studied; row order is not kept.

Column: Data_Sheet_1.docx-14-Gene_name
Caption: and previous research (Song et al., 2014) (The query sequence identifiers are listed in **Supplementary Table 1**)  Click here for additional data file
Genes (12): HSPA1B, HSPA2, HSPA8, HSPA4, HSPA5, HSPA13, HSPH1, HSPA6, HSPA14, HYOU1, HSPA12B, HSPA9
